Paper: PMC8861854
Gene lists read by software from the paper's tables and supplementary files (Rummagene). Names were converted to human gene symbols, whatever the organism studied; row order is not kept.

Column: main.nxml--Gene_name
Genes (12): ABHD5, ADIPOQ, FAS, FKBP5, LPL, NR3C1, NR3C2, PCK1, PER1, PLIN1, PNPLA2, SGK1
